Gene lists read by software from the paper's tables and supplementary files (Rummagene). Names were converted to human gene symbols, whatever the organism studied; row order is not kept.

Genes (234): PALD1, CEBPB, TRIP13, ZPLD1, CSF1R, CTTNBP2NL, MAP3K10, RC3H2, ZNF431, USH2A, VPS36, RPS6KB1, BTN2A2, TTC21B, PIWIL3, ITK, ZBTB41, MARCHF1, ECSCR, MYBL1, PCDHB7, GDPD1, MYOZ2, SPRTN, TPRKB, SEC14L5, ACTA1, MIDN, IL6R, GJA5, SARAF, DET1, ZMYM2, CD36, ZSCAN12, RPS6KA5, CDC42EP4, KLHL4, E2F2, PCDHB11, PCDHB1, C1GALT1, GABARAPL1, PDLIM5, SCUBE2, PCDHB12, FBXL7, RBP2, LRIF1, ZC2HC1B, ASAP2, REDIC1, CARD11, UBQLN1, FBXO48, H3-3A, MAP3K7, ENTPD5, GPM6B, PCDHB2, MAP3K14, SESTD1, DMAC1, TRPS1, ZKSCAN5, TAPT1, TSHZ3, IKBIP, RAB11FIP2, RREB1, ARID2, FGF7, UBXN8, TLE4, ZNF652, MPEG1, ZNF98, TDRD9, USP9X, WEE1, CHAF1A, HIVEP2, SEMA5A, GLUL, KDM2A, PCDHB10, WBP1L, PTPRJ, CDX1, CAB39, MYO1D, SERPINA10, KLF3, PTPN2, HNRNPA3, ATP2C1, FOS, AKTIP, PCDHB6, TRAM1, CSNK1G2, CBL, AICDA, FAR1, C10orf90, SCG2, MCM8, MYO10, MED13L, PCDHB5, RAPGEF2, BACH1, ZDHHC20, GABRA1, VPS18, CARD10, FAM199X, TRAF3, SGK3, ZNF860, FMNL2, CLCN3, TWF1, KRAS, LRRC59, ANTXR1, MEIS1, SATB1, GALT, TCF7L2, G2E3, PSIP1, INPP5D, UNC80, STRN, C2orf80, ATXN7L1, ZNF761, MBTD1, ARL6IP5, BOC, LDLRAD3, STXBP5L, ZIC3, ZNF845, S1PR1, DNAJB1, DIPK1A, RGP1, MED21, WDR72, RICTOR, TRPM8, DDX3Y, SMUG1, DHX40, LSM14A, ZNF236, SMAD2, HBP1, LRRTM2, MEF2A, SALL1, PATJ, JADE1, PLEKHB2, DYNC1I1, ZSWIM6, MYB, IKBKE, ACTL7A, KDM5B, CACUL1, DCUN1D3, CSRNP2, ARVCF, LRRC8B, SOCS1, CYB561D1, FAM135A, TRIM32, FBXO33, MAP4K3, RELA, BNC2, LCORL, INTS6, WWC1, PPM1D, IRF2BP2, SMARCA4, TAB2, SP1, DYRK2, RBMS3, MITF, TRIP11, ZNF492, RCN2, VAV3, ZBTB38, FXR1, RPS6KA3, OLFML3, PICALM, TYRP1, OOEP, EHD1, ANKFY1, PAK5, NARS1, JARID2, PCDHB8, ETS1, PCDHB13, RUFY2, LAT2, PCDHB4, AHRR, PCDHB3, BSDC1, PCDHB9, PLEKHA1, TENM3, TP53INP1, RCOR1, VMA21, EYA2, CNOT7, TBR1, DPY19L1, OTUB2, KANSL1, GYG1
Column: Table1.xlsx-Table_E2_miR-155_Targets-SYMBOL

Genes (457): TAF12, EGFR, CAPN1, IL36G, SKP2, FOXO3, PLEKHM1, SLC1A3, ZDHHC20, SEMA3A, ETFRF1, KRAS, KLHDC3, TWF1, NDST1, DSG2, STS, RHEB, ANKRD52, DUSP14, MEGF9, TRMT6, PIGR, ANXA3, CPD, PRKCI, PRNP, AMIGO2, CXCL1, SRD5A3, BNIP3, ACLY, STYX, HSPE1-MOB4, DNM3, C5orf24, MYLK, CCDC91, SULT1E1, CACUL1, SNAPC1, UBA1, UPK1B, MARF1, ACER2, SUCLG2, CLDN1, UBALD2, UBE2E2, DAZAP2, SLC3A2, RPS6KB1, VMA21, LBH, ARFIP1, SEC62, TMEM109, TUBB3, ESF1, ADRB2, REL, SDCBP, TTYH3, SERPINB2, OSTM1, FADS2, MSL3, ELOVL7, DNTTIP1, BRWD3, TAF7, SERPINB4, POPDC3, STC1, HSD17B12, FAM133B, TANK, SAMHD1, PPARGC1A, ZMYND11, LYSMD3, MUC4, CD58, PHC3, PGD, TMEM171, LRRC58, IL1R1, TRAF7, ANTXR2, AGTRAP, OCLN, PPP2CB, SMAD6, HS6ST1, LRRC8C, NQO1, MTMR4, NT5E, PTPRG, TGFB2, FAXC, TENM2, PEBP1, SLC48A1, PAWR, LGALS8, NCOA7, NUAK2, ADD3, MYO1D, VSNL1, NISCH, RAP1B, CLIP2, STAG2, LCOR, FST, PLOD2, RTKN2, ITGA5, AFF4, RPTN, HEPHL1, OAT, CCL28, FAM3C, CRACDL, RARRES1, VAMP4, CLCA4, STK40, OTUD3, GPAT4, SCAMP1, COL12A1, RCOR1, F3, DENND11, SERPINB9, CFB, EFEMP2, ERBIN, AMTN, TPD52, MGLL, PTHLH, IL1A, SEMA3C, RAB3B, CXCL14, ME1, CMTM3, TMT1A, CLN8, MICU1, RAB6C, ZFTA, MLLT11, ARL5B, CKMT1A, VAT1, LCORL, RPL17, KCTD18, PLPP3, TMC7, IVL, SMAD5, ZNF496, AGR2, LGALS9, IL1RAP, IFT74, PGK1, TKT, PTK2B, IL1B, RBMS3, SORBS2, ERRFI1, HSPB8, RFK, LRRFIP1, THBS1, RANBP2, MYO10, RNF122, BBS9, DHCR7, RBM25, RNF24, ERO1A, MOCS2, SOX9, NFKBIA, CXCL6, ASS1, DPYSL2, UBA6, WFDC2, GOLM1, GJB2, TSPAN15, MYO1B, IL1RN, DNAJB11, MAP1B, TOMM20, NYNRIN, PHACTR2, TMEM267, C1GALT1, H3-3A, WDR45, ELOVL4, RPL17-C18orf32, VSIG1, PRKCSH, CBX6, MTREX, FUT2, SOD2, CORO1A, GNPDA1, EMSY, OSBPL10, RAI14, VAMP3, MMP9, H4C8, ANKRD1, CRABP2, BAG6, CYRIA, MUC16, CCM2, JARID2, MAL2, ZNF260, ZNF28, MOB4, PLSCR1, ASPH, KLHL5, NR2F2, CYFIP2, NTM, DVL2, DPY19L1, LACTB2, TERF1, EDN1, CBFB, SLC66A1, RELA, ANLN, KRT75, TMEM33, B4GALNT2, ACOT7, RAB5C, BTN3A3, ADAMTS1, MPI, SF3A2, LGALSL, CASP2, ATP6V1G1, CSNK1A1, UBE2V2, CD274, DPYSL3, NCBP1, DDB1, RBBP8, SRC, GABRP, GRPEL1, RCN2, WWTR1, TMEM64, PDCD1LG2, SLC6A14, PAK2, LZTFL1, MMD, SERPINB3, NRG1, SAA1, LNPK, ELK3, STARD4, URM1, FADS1, ZFYVE1, TBCA, COXFA4L3, FAM117B, MMP10, KIT, INHBA, G6PD, FYB1, CNDP2, DIPK1A, NDRG4, CCND1, TRAF3, SCGB1A1, ASNS, CNIH1, FAP, KRT23, MTMR14, PRKAB2, SLC12A2, TCP11L2, ANO6, C3, RUFY2, CEBPZOS, SLC7A5, BACH1, TSPYL2, FAR1, NARS1, IFT38, G0S2, STEAP4, FAM91A1, VTCN1, AKR1C2, IL6ST, PIP, GPX2, PPP1R12B, RGCC, SCARA3, DDR1, ADH7, EGLN3, CFL2, CREB1, ERMP1, SLPI, SCRN3, CCL20, CP, MEF2A, UACA, ADD1, GALNT2, KCTD10, IDO1, TRAM1, ARL2BP, SYT11, ZFYVE26, CDIN1, TGM2, MBOAT1, PNPT1, FGF5, HSP90B1, PPARD, TRPC1, PAPOLA, ACTR10, CYCS, UCHL1, TINAGL1, NEDD1, MANSC1, NUCLEOLIN, CHORDC1, GBP1, SLC26A2, VDR, STN1, PICALM, BOLA2, FYTTD1, NFIB, DHX40, GLIPR1, NDFIP1, ZNF664, CCDC80, ZNRF1, KRT6B, VPS4B, TNFAIP3, GFOD1, GPCPD1, VPS26C, TBC1D2B, KRT6C, DEK, PI3, RIOX2, KRT6A, HMOX1, UBD, SELENOF, PDK1, CKMT1B, SPRR2D, CYB561A3, IGFL1, DNAJC15, PSMD12, CPA4, NUMA1, SERPINB1, SLC35D2, MAGOH, UTP3, ZFC3H1, VEGFA, CLDN4, RIPK2, ATP6V1C1, ZNF92, AKR1A1, IGFBP3, CLIC6, SYPL1, CALHM5, RC3H2, CLK4, GNB4, SLC25A37, C5orf15, NDRG1, SQSTM1, CYP2S1, COLEC10, LIN7C, TEX261, CREG1, PRKDC, CA12, UFL1, TMEM92, GSN, SAA2, TNFSF15, SLC6A8, SNAP29, MCM7, LDHA, TMEM123, CXCL8, RO60, ZFAND6, TSC22D3
Column: Table1.xlsx-Table_E3_miR-155_all_genes_1_5-SYMBOL

Genes (1807): ABR, TIMM21, LIMK2, CA12, LPCAT2, SERPINA1, AKR1C2, SLC39A8, TMEM171, PKP1, ECT2, APOLD1, RPL35A, PGBD5, ARHGEF38, B3GNT7, COMMD6, ERAP2, RPL8, ATP10A, CLCA4, RPGRIP1L, CYP2U1, IL36RN, MERTK, ARL5A, ADGRG1, RNPEP, CEP70, SH3BP4, RPS10-NUDT3, RHOF, CASTOR2, EEF1G, ITSN2, EPAS1, IFIT1, GPX3, RIPK3, ACTB, CSF2, RPS8, SLCO4C1, QPCT, MSANTD3, CSTA, USP18, BPHL, TK2, ZNF667, PDPN, ADH5, ARL6IP4, IFI44L, PSMA4, SLC6A14, NDUFS8, IER2, GASK1B, DNAAF11, NDUFC1, MYLK, RPS4X, CETN2, ORAI3, NARF, CPT2, ZDHHC7, IFNGR2, TNFRSF10A, SULF1, NPNT, NACA, BLZF1, DSTN, GLUL, KRT5, IL15RA, PRKX, CARS2, CYB5R2, FAM117B, CEP68, EIF2D, DNAI3, UROD, PLAUR, IFITM1, HSPD1, SERPINB8, ATG3, TCIM, RPL32, GPATCH11, TRIM31, UBE4B, CD274, ZCCHC2, TYMP, CARD6, RANGAP1, MYOF, HEATR1, IFT81, NRIP3, OSTF1, CYTH1, HLA-DQA1, NT5C2, EPSTI1, ATIC, DUOXA1, PSMB8, PRPF19, CGAS, UGT1A1, ITGB8, CYP51A1, TNS4, TANK, EDN1, YOD1, ADI1, TNFRSF10C, KRTAP2-2, IFIH1, POLR2E, HCAR2, TSR3, GSR, ARB2A, TEAD2, CTSS, CENPF, DEFB4B, GLRX, HOMER2, ERP44, KAT2B, UXS1, ANKS6, TMPRSS11F, KRTAP2-1, HSPA9, ERH, CALML3, DBNDD2, SCEL, FNDC4, OASL, FHOD3, CTSH, CXCL8, BACH1, CXCL17, ETV7, CISD2, EFL1, SMIM11, FGFBP1, CCL3, EXOC6, STEAP1B, GSAP, CMPK2, TBC1D2B, ARL4D, RNF43, ST8SIA4, DENND2C, TSKU, TPCN1, ALDH7A1, NPM1, ADORA2B, SMARCC1, OPN3, EPB41L2, DNAJB11, IL1B, NDRG4, GALNT3, CMTM3, PPP4R4, HNF4G, FOXN2, ZP4, TRIM25, CADM1, DAPP1, HIGD2A, TMEM237, SIDT2, FHIP1A, FUT8, RPL7A, SLC11A2, IFI16, PRDX2, RPL27A, SFR1, GAMT, HMGCS1, NME4, RAB30, TRIM2, CRIM1, CDC42EP3, RAB31, VAT1, SERPINB7, NCEH1, BTN2A2, FTL, FAM177A1, RND1, NOA1, GRHL2, CASP10, STMN1, BMERB1, AKR1B1, MST1R, RIPOR1, MMP12, TOR1B, SOD2, TIFA, LOXL1, KIAA0513, APOL1, BTC, NCK1, IFI35, DEFB1, TP53BP2, TKT, PRKDC, DLG1, PLSCR1, PTPN12, PDGFRL, GSDMC, PSMA6, DPYD, PLAU, FXYD5, NFKB1, PLK2, ZNF358, SIDT1, UROS, MARCKSL1, HERC5, NUCB2, CPNE8, NAP1L1, XPNPEP3, EXOSC5, DHRS7, NPRL3, VWA5A, CRLF3, ZC3HAV1, DENND3, INO80D, PTPN14, DNAJB5, RPS6, HBEGF, TMEM267, IFI44, ITGA2, ACP2, PTPRF, CHAC1, SMAGP, KITLG, AHR, PPP1R18, TTC8, AIM2, CREB5, VEGFC, TNFRSF21, EIF2AK2, GBP4, TFPI2, BAK1, BTG2, FYTTD1, WTAP, CYB561A3, BIRC3, ADGRF4, CTSO, NT5DC3, PISD, PMAIP1, ANAPC5, MAGT1, KYNU, NR2F2, SLC43A3, OAS3, PEPD, IL32, AIDA, AGL, SHPRH, KCTD9, PFN2, PNPT1, PXDC1, SGK1, CEP120, H2BC21, CD55, KRT15, TALDO1, RPL12, KIF6, APOBEC3B, CYBRD1, HRH1, RARB, CX3CL1, RASGRP3, TATDN1, TNFAIP8, WDR43, CFH, RIMS2, MTHFD1, CASP8, CRYBG1, DDX60, ETS1, EEF1B2, INHBA, RPL23, GMPR2, RPL7, TAPBPL, CCDC93, ERO1A, RCN2, FSCN1, PABPC4, GBP2, IBTK, SOCS2, CCL5, SERPINA3, XRN1, RPS4Y1, DDB1, CNN1, GJA1, SMCHD1, CD58, DHX58, RCL1, PCYOX1, IFNL2, DNAJB6, SLC35D4, PRPS1, NTN4, VWA8, SOAT1, CELSR1, TMTC1, TRIM5, GALNT10, DCK, NCKAP5, VEZT, RNF24, OAS1, GTPBP2, EPHA4, TAGLN, ZC3H12C, CD47, TMEM140, CPE, IMP4, IL7, BCL2A1, IL36B, EHD4, GET1, RASA2, DUSP5, NDST1, RGS20, MRGPRX3, PALM, NEXN, TMEM154, CRB3, PLEK2, RRM2B, ATRN, NSMF, MSC, SLC4A7, CAPN3, APOD, SNU13, CALHM5, CPA6, CDIN1, PAWR, PPIF, ZPLD1, ISG20, NCOA7, PI3, PELI1, CMTM4, IFI27, TGFBR1, ZBTB43, MEIS2, IGF1R, THAP4, HSD11B1, DNAJC3, FKBP7, TMEM97, G6PD, SERPINB13, PLAAT2, WNT10A, CCDC82, DDX52, SEH1L, SLC1A5, CXCL2, PHB2, RBM24, TNFAIP2, ORMDL3, TRIM21, ACP1, DCAF17, CMTM7, ZNFX1, RPS13, PIP, CAVIN1, SSPN, DDX60L, NRIP1, LIMK1, TRIM28, CHKA, APOL4, PKD2, RASEF, WASL, DPCD, TNF, COXFA4L2, TXNL4A, ANKH, SLC35E2B, PAPPA, PHPT1, DIAPH3, IL18BP, TMTC4, CLCF1, XDH, LCMT1, MMP1, PSD3, OAS2, RAB27B, SLMAP, TSPAN2, RNF168, SLC67A2, STING1, WDR3, SLC35A5, HNMT, RACK1, EIF3E, LTBP1, ZNF107, TTC9, FAT1, BDNF, EYA2, MANF, CDCP1, RFX5, IRF2BP2, APOBEC3D, SLITRK6, HOMER1, EIF3C, EBNA1BP2, SESN1, ALDH2, ZC4H2, CORO6, COX17, RP2, CBLN3, XTBD1, SORL1, PARD6B, DDX6, PTPRJ, PARP12, TOMM34, HYOU1, TMEM106A, SLC38A4, GNB4, MXRA7, MYD88, POLR3H, TUBA1A, SLC15A4, EIF4EBP1, EHD2, TMCC3, LAMA3, ADAR, ELAVL2, THBS1, MTSS1, TINF2, SLC12A2, SDR16C5, SLC28A3, TNFRSF10D, VCAN, COPS3, MACC1, WASF1, LARS1, ATP6V1C2, PCNA, LAMP3, CBX5, HSD17B2, DOCK1, SELENOP, DTX3L, P4HA1, PML, PLIN2, P3H2, UBTD2, LYN, SEMA3C, NSMCE1, EEF2, PPARGC1A, ZNF362, ZYX, RPL9, RPS2, H2AC18, C1S, DNAJA1, VSNL1, C1D, TMEM62, ZP3, NINJ1, DIXDC1, CDK2, RALA, CD40, JUNB, CXCR4, BCAP29, LYPD3, LSM12, PHF11, MX1, INA, SOX9, TLE4, AMPD3, LPP, CFAP68, SACS, ADGRL2, TMEM131, PALMD, BCAM, GRAMD1C, MRPS27, MYSM1, PDZK1IP1, RPL22, NECAP1, GPR160, BLID, C6orf62, SACK1A, MT1E, SAMD9L, SAMM50, COLEC10, RPLP1, P4HA2, BICD2, CPA4, HEPHL1, USP3, PPP1R12B, APOBEC3A, MYO10, ADAM8, GCH1, CD82, CALML4, ERGIC3, PRDM1, C1QTNF1, MCUB, SAA2, ELK3, LAPTM4B, NDUFB8, ATP8B1, MRPL37, SHFL, RPS17, SAMD9, ECE1, ITGA5, SRM, DCP1A, SLC41A2, IL17C, RBMS2, PSG5, LGALS9B, PPP1R15A, CYP24A1, IL6R, KLHL24, GPR137B, CACNG4, N4BP1, LZTFL1, PGPEP1, EIF3F, NEURL3, HMGN3, PDIA4, ITFG2, ZNG1A, PTPRZ1, PDZD2, MN1, SOX2, BMAL2, CPD, CASP4, MXD4, CXCL14, ITPR3, STAT1, TOR1AIP1, ACACA, TBC1D2, IL1R2, CCN2, USP54, HDLBP, SATB2, ACKR4, CCNB1IP1, RPS20, CFL2, STARD5, CYP2J2, LACTB2, WASHC4, PSG1, IFITM3, ARHGAP35, TTC39B, TM7SF3, NT5C3A, RIGI, TRANK1, MIER1, MAPK10, ABI1, ATP5MC2, RAPH1, EXOC6B, RNF141, XAF1, LRRC8D, ANOS1, CDH13, PDK2, BST2, CTSD, THSD1, OVCH2, FRK, LGALS8, CLIC3, FBXO6, CEACAM1, LGALS9, TRAF1, RPS3, TIMM50, SCARB2, DENND4A, PAFAH1B3, ISYNA1, NDUFA9, LRRN1, NBN, B3GNT2, IFNAR2, ZDHHC2, MAST4, DHRS1, JPH1, FAM120AOS, CLDN12, CRTAP, SLC25A30, MTPAP, ARHGAP1, CSF3, IDO1, WEE1, NSG1, IL10RB, ATP1A1, UBA6, NUAK2, SDCBP2, MLF1, GSTA4, DLL1, ATP12A, MSANTD3-TMEFF1, NETO2, TMX1, RPL4, NUDT3, AGBL2, HLA-C, ZBED2, RPL26, HLA-E, PDE4B, AKR1C1, STRADB, B4GALT5, CTSC, PRDX6, SAMHD1, KDM7A, LHFPL6, FBRS, CSRP1, CNP, ENAH, PCDH17, ZNF737, BTBD2, NLN, SERPINB1, KRT4, KIAA0040, TRIM14, IFIT5, TENM2, KRTAP2-3, CXorf49B, ZNHIT1, RAP2C, HADH, ZNG1E, CITED2, EPHA2, CLNS1A, FST, IFIT2, RGCC, XPO7, CFAP300, S100A12, RABGEF1, MXD1, SERPINB4, HACD3, RPS6KA3, GPX2, ABCA12, SMCR8, RPS12, IFNL1, SMAD1, OR5P3, LCE3E, PIK3CB, ANKFY1, RELL1, RAB3B, KIF20B, TMEM47, SRPX2, IL15, CIRBP, UBA7, MGLL, ID1, ENKUR, FH, PDIA3, B2M, PGLYRP4, RNF213, EML4, RALGPS2, WASF3, CKAP4, TTC12, RELB, TCF7L1, AFG3L2, PSMA3, PPDPF, IL36G, STMP1, PRMT1, APOL2, CERS6, NHERF1, SNX9, CARD16, MYH9, MID1, CCNA1, KCNQ5, KRT75, RIPK1, PARP9, LTB, INPP5A, RTL8C, KIF23, DUOXA2, USP28, PIK3R2, CREG1, SLC2A6, KIAA0930, LCE3D, NFKB2, SETBP1, SDC4, LYLDT1, SESN3, ZNG1F, SCD5, MOV10, TMEM92, POF1B, KBTBD2, FERMT1, TTYH3, NIPSNAP1, SLC29A3, CCDC80, CLMP, LDLRAD3, SSRP1, TLK2, PSTPIP2, PSME1, RBCK1, UQCR10, KCNK1, FBL, DNAJC4, RAC2, G0S2, TP53, MFSD1, SQOR, CDK4, ADAMTS6, EREG, RPL31, POPDC3, STX11, SNX30, TGFBI, CARNMT1, MTMR7, SLC20A2, PTOV1, CAMK2D, RBMX, ATF5, DCXR, MBOAT1, TRAF7, TMEM138, TMEM67, GOT2, REXO2, GNL3, TMPRSS11D, ATP5IF1, LGALS9C, SEC24A, BCKDHB, TNFRSF9, OAF, ACOD1, TANC2, SERPING1, MAOA, BTF3, GJB4, NME1, KRT6B, IRF7, CXADR, GPD2, GCA, PSMB10, ISG15, IMPDH2, TMEFF1, PGAP1, CLIC6, MINDY2, PBX1, PINX1, ST3GAL6, RHOBTB3, TLR2, EFEMP1, RPL18, PET117, RPL5, MED13, ZNF449, PHLDA2, NUDCD1, NUB1, VEGFA, TIGAR, TP53INP1, MCOLN3, IL1R1, RICTOR, RABGAP1L, H3-3A, ERP27, MMP13, TRIB1, ZBP1, SELENON, HAS2, CCT2, MLF2, GBP3, ANAPC15, RIPK2, FGD6, SLC16A1, ENPP5, LAMC2, KRT6C, NHERF2, SMN1, UQCRQ, GOLIM4, ABL2, AJAP1, ST6GALNAC1, IL7R, ROR1, DSE, KLK10, SEC16A, LASP1, SLC26A2, BZW2, TOMM20, IMMP2L, CSRP2, AGO4, GABRP, MAPRE2, TLR3, SNX5, HELZ2, ARHGEF2, XPR1, SECTM1, MATN2, BTN2A1, PTAFR, NRP2, CD68, PCCA, AADAT, BTG3, ZFP36, HSH2D, MRPS16, TAPBP, EBF1, RHOD, RANBP1, PNP, MYOCD, ACBD5, EIF2S3, P2RX4, RPS14, RHOB, USP15, ARAP2, CD151, GRB7, IL2RG, CEMIP2, EFHC1, NUAK1, SREK1IP1, CAV1, BCAR1, STK39, DDX56, CSE1L, FAR2, OGFRL1, EHD1, AGMO, MALT1, FGF2, EPHX1, DCAKD, IL1A, SAA1, FGFR2, MUC1, WFS1, NEK6, MMP9, DKK3, FOSL1, FXN, PAICS, EDA2R, TXNRD1, INAVA, KLHDC2, HEG1, ACER2, RAI14, ERLIN2, RPL19, SERPINB9, PARP8, SLAMF7, CDR2, SLC9D1, MRGPRX4, PARP14, TNFRSF11B, SETMAR, SLC25A5, GXYLT2, CYFIP2, C1R, SIRT2, JAK2, MARVELD1, CCND1, PAMR1, CXCL16, MAT2A, PHAF1, CYP4V2, PRDX1, SRSF8, NFIL3, AGO1, HTRA1, CBR1, TMPRSS11E, IRF2, GJB3, CDKL5, GPR141, TBC1D14, ANO1, ZNF286A, IKBIP, MAN1A1, ASAH1, PDLIM1, PRKAG2, CAT, ADAM28, AP3M2, SLC7A2, MXRA5, ACSF2, NCF1, SPRY1, POLD2, PLXNA2, IMPA1, MYDGF, EDIL3, CNN2, IARS1, C3orf38, BRCA2, NFIX, LINGO2, PCBP4, SMAD5, RUBCN, NSUN5, ELP2, GPCPD1, MAL2, TTLL7, FMR1, OGFR, PLSCR3, MYL9, NRCAM, LACTB, LONP2, ARHGAP31, NT5DC2, HCAR3, CXCL1, ABCA1, RPS23, EEF1E1, TMEM258, NFE2L3, ZNHIT6, CRYAB, TRIO, PRELID1, LY6E, CSAG3, OXA1L, SLC7A5, FAM171B, RTTN, ACTA1, MASTL, C3AR1, IKZF2, COX7A2L, MMP2, PORCN, TRIM22, TBK1, UTP4, BCAS1, PRPF8, RPLP0, GJB5, BPGM, HLA-A, TRIM16, ZNF814, FDCSP, MCCC1, KIFBP, ADH7, ATP13A3, DEFB4A, EPB41L5, HLA-B, RAB8B, OSMR, DNAJC10, AMZ2, SLC6A8, ADAM19, SLCO4A1, PTHLH, POPDC1, ALDH1B1, VGLL1, RPS15, RPS21, MRPL3, IVL, MLKL, IGFL1, PPM1K, PDK3, CDKN2A, ATP5PB, CCL2, FLRT3, EPB41L4B, IL1RN, ZNF267, HNRNPAB, TMEM50A, STARD4, TIMM13, TNIP1, SIGMAR1, TRIM24, FANK1, SLC40A1, ALDH3A2, POLR1C, GAREM1, ZKSCAN8, GCSH, KIAA0825, PABIR3, CD74, EHD3, TAP1, PAQR7, PSMB9, EPS8L2, SERPINE1, LOXL4, RPS3A, ALAS1, PEBP1, HSPB1, LSR, LMO4, USP46, SRGN, APOBEC3F, SERINC5, SORBS2, RPL10A, MAP3K8, HSPE1, STX17, POLH, NAPA, GPNMB, SH3KBP1, NOCT, ZNF185, KCNK6, MOB3C, HSPA5, ERAP1, ARL3, EMP3, L3MBTL3, CPEB4, STAT2, APOL6, IFITM2, OAT, CD200, MPV17, PRKD2, C1GALT1C1, KPNA5, APOBEC3G, PGRMC2, KDELR3, NR3C1, ACTBL2, IVNS1ABP, CDK5R1, CDH6, SLFN5, SLC1A3, KRABD5, GSDMB, TTLL12, SLC9B2, REL, SLC44A4, MCCC2, PHB1, MAPKAPK3, RAPGEF5, MICB, ELOVL7, MAP3K12, MZT2A, CASP7, ALOX5AP, TNFSF13B, CLTRN, UBE2D3, ARHGAP8, SQLE, TTC3, FABP5, PCGF5, NEK7, XIAP, CLCA2, CAPG, MAMDC2, PER3, EIF3K, RPS5, DUOX2, CD79A, CCL4L2, UCP2, KIF26B, TNFSF10, EIF4EBP2, FASN, IL23A, PPIC, BAG3, DPP4, PLD1, ALDH1A3, RPS27L, PA2G4, ANKRD1, SNX6, SP110, STOX2, SDC1, TUBGCP4, ATP5MC1, RNF149, NDUFA11, SULF2, SCARB1, ANLN, LTA4H, IFI6, ACE2, ACSL5, CXCL5, B4GALNT2, ATXN7, GPBP1, TRIM38, FZD1, COL12A1, SMCO2, FAM135A, IL22RA1, CR1L, CDC25B, MEST, CYRIA, ATF3, SLC22A23, LAMB3, RSL1D1, KLHL21, PODXL, ZNF850, OR5P2, SPICE1, RRM1, KRT13, TNFAIP6, EPPK1, NMI, PKP4, IRF9, RAB7B, ZC3H8, IL18, VGLL3, SLC48A1, CFLAR, CD63, TPM1, SLC25A37, ZNF704, CRABP2, CXCL11, DOCK4, SLC2A9, LMO2, SMC5, GTF3A, RASGEF1B, ATPSCKMT, SLC25A38, BCL2L14, GRHL1, MXI1, H1-4, LAP3, EIF3L, FRMD4A, MMAB, BCL9, ZNF460, RTKN2, RPL17-C18orf32, FLNA, IGFBP6, CSGALNACT2, LGALS3BP, SLC7A6, VIPR1, LMO7, VIM, MX2, THOC3, IDH3A, SPPL2A, GBP5, GALNT2, PSMB5, TDRP, TNIP3, MAGED1, RPS9, GRB10, CDH2, DNAJC1, NDRG1, ENTPD6, CFAP20DC, NECTIN2, ANTXR2, CTSB, MAP4K4, KRT23, TAF9B, FAM89B, CBX6, ARHGDIB, RPL17, CCDC68, RPL13, CTHRC1, ABLIM1, USP31, SSBP2, UNC5B, PRKACB, MTAP, ZSCAN31, WLS, ACAA2, CAMK1D, ST3GAL1, FBXO22, PTCH1, SH3BGRL2, ARL5B, RPL30, MAP7D3, SCGB1A1, HIBCH, SP100, GSTM4, NECTIN3, FARSB, TRAFD1, TNFAIP3, RAD51C, NFKBIZ, TMEM230, TPD52L1, RPL35, PGAP2, KLHL23, SULT1E1, SNRK, RNF19B, NT5E, CFB, EFNA1, PIGR, IL6ST, HSDL2, WNK1, LDB1, MAP1B, STRADA, H4C5, BIRC2, GALNT5, ICAM1, NR4A3, IDH2, SLC25A28, CCNYL1, AKR1C3, METTL8, PALLD, NAXE, FAS, TPM2, PPP3CC, ZMAT3, SEMA3A, SCLT1, QKI, XG, MFAP5, NOB1, TOMM22, CTDSPL, PRDX5, HERC6, RTP4, UBD, EEF1D, CASP3, NIPA1, LNPEP, DIAPH2, ELOB, CROT, FHL2, IFIT3, MAP2, FGFR1OP2, BTN3A3, NDUFA2, STEAP1, EDARADD, S100A6, RBM11, PABPC1, THEM4, SCFD2, DCLRE1C, PGM3, CCDC34, PTGES, CD83, MRPL34, TBC1D8, SBNO2, CLEC2D, ENC1, MMP10, AZI2, BRIP1, RTL8A, FTSJ1, TDRD7, SCARA3, PDIA6, CPEB2, LXN, PLAC8, ATXN7L1, BLVRB, SPARC, POLR2L, RHOBTB1, CBLB, DNTTIP1, FAXC, MYC, NAV3, SH3D19, EIF4B, BTN3A2, HIVEP2, EPHB2, MLLT11, SLC16A4, PNLIPRP3, RPL23A, TENM4, BATF2, TGFB2, HLA-G, TIMP3, TYMS, SERF2, IRF1, CFAP251, STK25, G6PC3, UPK1B, MDH2, RPS10, LGMN, EXPH5, SNCA, KDSR, GBP1, GPX4, PDP1, AP1S1, APEX1, FARP1, RPL6, GALNT7, GANC, ZNF92, OTUD4, ABCE1, DYSF, SERPINB3, CMTR1, EEA1, SERBP1, TENT5A, BOLA2, HADHB, CD38, NFIA, MIMS2, TAB3, SPAG9, MRRF, COXFA4L3, KIT, RDH10, CEBPZOS, CCL28, SNRPD3, BMP2, EPS8, PDE5A, MTSS2, SGPP2, NUDT4, PTGR1, ID3, WDR77, SPTLC3, MVB12A, RESF1, CCNA2, UBE2L6, ABLIM3, TMEM255A, THOC5, DKC1, TM2D2, ZFYVE26, GBP7, LDHB, SCP2, NCS1, GTPBP1, RNF114, RPS27A, OLFML2A, TUSC3, CNKSR1, WFDC2, GMPR, RPL3, CD24, KLK7, MUC15, FYB1, PARD6G, FAP, NCAM1, SDK2, UTRN, CYLD, RSAD2, SEMA4A, MAP3K13, VSIG1, NISCH, RHBDD2, SRD5A3, MSRB3, CCND2, TCTN1, LGR4, LIPH, RPL11, KRT17, BTN3A1, RPS6KA5, CITED4, SH3RF2, AAAS, TUBB, GLIPR1, IL6, VTCN1, IRAK2, CSTB, USP25, SLC18B1, CXCL10, RPS16, CASP1, ARHGEF9, TNC, RPSA, CDK11B, TMPRSS4, CALD1, TGM2, NOMO2, PDCD4, PPP4R1, NUPR1, CYP1B1, LRPPRC, MEX3B, SERTAD2, SLC25A6, PLAAT4, NMT2, CHP1, ZFPM2, GJC1, HLA-F, UNC93B1, SNX33, MPP7, ERMP1, POLR1E, RAB4A, SP140L, PCDH7, NADSYN1, BEND7, BBX, DLX5, FKBP1A, KPNA7, H2AC19, THEMIS2, TRUB2, PLEKHG7, ST6GALNAC2, ADGRG6, DSC2, FOLR3, LRRC49, TAP2, HSP90B1, USP12, FUT2, CIB2, SMARCA5, DUSP16, ECH1, ESM1, IKBKE, TFRC, ERI3, ZCCHC9, NFKBIA, GPR180, ABHD2, DBN1, SLC16A7, WSB1, RPS7, RPL14, SEMA7A, PI4K2B, WDR44, ETHE1, IL13RA1, RHCG, WDR5, COTL1, CALCOCO1, ANTXR1, IFFO2, HINT1, HSPA4L, HDX, CAB39, EIF3H, MZT2B, DCAF13, ERCC8, WARS1, CXCL9, CWH43, PDGFA
Column: Table1.xlsx-Table_E4_poly-IC_induced_1_5-SYMBOL

Genes (673): RCN2, PLLP, NCF2, EDN1, CORO1A, GCLC, EBNA1BP2, ZNF639, UTP14A, MRS2, BLNK, EPCAM, KRTAP2-2, DUSP22, FAM117B, ST13, APOBEC3G, SLC6A14, PRMT5, KCTD3, APEX1, TCN2, DARS1, TMEM33, NLGN4Y, SH3BP1, MMD, GNB2, GJB2, STRA6, BST2, TAF9B, ARL2BP, CD38, ST3GAL5, RAB15, H2AZ2, PLAAT4, MSL3, ARL4C, GBA1, PICALM, NUAK1, RIPK4, CAMTA1, HAPLN3, RNF39, SFR1, RNF122, SMS, HAS2, ACTR10, DSG2, NEDD1, TXNRD1, BRCC3, HSPD1, SBDS, SPSB1, CKAP2, SCAMP1, DTWD1, EOLA1, PCMTD2, GCC2, STK10, NAA50, EHD4, MFAP2, DSC3, G3BP1, CCNG1, SPTSSA, EPHA2, PLEKHG1, AREG, AKR1C3, LCOR, ADIPOR2, TMEM64, CLINT1, SORBS2, RASEF, PALB2, TTC3, TFRC, GCH1, ARHGEF40, CEBPZ, KBTBD8, SLC8A1, IL20RB, BAK1, MTIF2, CSE1L, COG5, LYPD1, WNT4, FAM133B, PROCR, IGFBP6, ELP1, HCAR2, IER2, UACA, ASPH, LDLR, FDPS, LGALS9C, ACE2, NUAK2, ANP32A, UGGT2, TRMT6, AGTRAP, FARSB, TMEM92, AASDHPPT, PA2G4, PIGK, CD200, DDX21, EPB41L4B, ZKSCAN8, KCNG1, SNRPN, CDIN1, DNTTIP1, ZNF652, NOD1, H4C15, MBOAT7, OASL, LYPD3, MTAP, IL6R, PI3, PSMD12, BCLAF1, MAPKAPK5, GALNT7, PLAUR, ELOVL1, KRAS, APOBEC3F, QTMAN, B3GNT7, NTM, UBE2V2, MFSD11, GRN, GSDMB, IL22RA1, SUZ12, CSAG3, SNX24, DVL2, ZFYVE26, ZC3H14, CDK8, LCA5, TPD52, UMAD1, ATP6V1G1, UBA7, TPD52L1, PPIF, IPO11, CCL4L2, MATR3, PDE12, PLXNA2, PTGS2, IFNL3, ZNF28, WDR43, SARAF, ZBTB44, SPRR1A, NARS1, CREG1, SMAD5, RHOB, ZFAND1, RAD9A, PSME4, SIDT1, TRIM56, TMEFF1, CHORDC1, SMC3, AHRR, NPC2, CFL2, VGLL3, DUOXA1, NEURL3, ELMO2, ATE1, ZC3H12A, ARID5A, TOR1B, FST, KCTD10, PLEKHM1, MRGPRX4, LAPTM4B, SLC28A3, NABP1, PDCD4, TGFB2, GDI1, POLR3G, ATL2, TMPRSS4, TUT4, RPE, CCL3L3, GPR160, NME4, LARGE2, MYLK, PRSS3, SRC, MAOA, RBM11, PRDX3, SYT11, RAB11FIP2, SYNGAP1, NCBP1, PTAR1, HMCES, TGFBR2, ATP8B2, THBS1, CWH43, AIM2, TOP3B, KLHL5, LTB, CAAP1, TRAFD1, TMEM185A, MRPS28, YBX3, SELENOF, C3AR1, SLC39A10, ACOT7, SERPINB3, MTCL3, CACHD1, AKR1B1, SMARCC1, PIP4P2, GPR132, PCM1, THEMIS2, ISCA1, PSENEN, EIF3J, SYPL1, UFL1, RFX7, MTMR4, STX7, LPAR2, FAM43A, FNIP2, TGM5, DPY19L1, NIPAL4, DCTN2, TPM1, MRPS30, IL10RB, SEH1L, TSNAX, PABPC1, SNRK, SCARA3, DUOXA2, SPARC, CNDP2, PLXDC2, MXI1, ARL15, LGALS9B, ACKR3, CITED2, KPNA5, HCAR3, CRCT1, EPHB2, ICMT, CD68, LPIN1, HMOX1, GRB10, SSB, PFDN4, NUCLEOLIN, EBAG9, IFT38, DUOX1, OCLN, LTV1, ZNG1B, FOXA1, DGAT2, CCL3, ZBP1, SLC6A8, ARHGAP18, AGBL2, EIF3A, EIF3E, DST, SDAD1, UBA1, ESF1, FAM3C, THY1, COXFA4L2, HSP90B1, BPNT2, CCT2, TBC1D3B, OGFR, ATP13A2, CD274, CBX6, IGSF8, THOC7, DTWD2, SERPINB13, FTSJ1, RUBCN, SECTM1, NFIA, AMD1, WDR36, RPL17-C18orf32, PIK3R1, KLK10, CLDN14, ATP5MC1, CYGB, ZNF253, F3, IL6ST, TPP2, ENG, ANAPC10, DEFB4A, CACYBP, LACC1, KRTAP2-3, CTSC, RTKN2, RIPK3, ZFAND6, NT5DC1, PTPN13, PLSCR3, TWF1, VAMP3, ELK3, MSMB, SHFL, ENPP5, CSF1, RCN1, KLK5, MAPK3, ZC3H15, PHACTR2, TBCA, APOBEC3D, CAPN1, EIF1AY, CBFB, FEZ2, HMGB3, CALHM5, PTPRU, ARHGEF2, PAICS, SPRY4, GPR161, MSRB1, CTSH, VWA8, CCND3, TLCD1, RPF1, SLAMF7, NISCH, CPD, HEATR1, LSG1, TMEM106A, TMEM47, GOLT1B, DBNL, SLC7A5, SERPINE1, APOL1, MSC, TM4SF1, ATXN10, ZMYND11, SLC12A2, MRRF, DIPK2A, IL1RAP, DCUN1D1, DENND6A, NRP1, IVNS1ABP, DNAJC10, NAT10, RFK, TMEM267, PDK1, PLEKHG7, TRIM31, MTFR1, MUC1, NFIB, HSD17B12, DKK1, TTC39B, SMN1, CFAP251, METAP2, SRD5A3, LCP1, EIF4G3, ATP6V1C1, CEP290, SNX5, PEBP1, GPX2, KITLG, ENC1, CD79A, HAUS6, DDAH1, NR1D2, WDR1, UFM1, DIMT1, RBM23, H3-3A, RSL1D1, MLLT11, SH2D4A, RPL17, SLC25A28, PHLDA2, FKBP4, RIOK2, TERF1, VAMP8, DHX58, ADD3, AFF4, SULF1, SNAPC1, CRABP2, CDC42SE2, B4GALNT2, DPY30, LGALS9, DUOX2, COL12A1, EPRS1, LMO2, IQCK, TMEM123, OAT, EREG, COX6A1, OPN3, TRIM38, XAF1, LCLAT1, PKNOX1, IL6, TARS3, MTPAP, PRKCI, TBC1D15, KCNT2, FAR1, MCL1, PLAAT2, PSMA2, PAK2, HMGB1, HACD3, ARFIP1, PAQR3, AKR1C2, PTCD3, SEMA7A, PABPC4, MME, KRT18, HSPA4L, ZSWIM6, SLC36A1, PRMT3, CRYAB, VIM, IFNL2, PHF3, PNLIPRP3, FSCN1, BACH1, ATP6V1C2, VSNL1, TIMM23, RPF2, SRFBP1, GMCL1, CCND2, C3, ZNF92, MAGED2, NOP58, SRM, CEP135, IPMK, C5orf24, BIRC3, SDC1, NOLC1, NPM1, STYX, TCERG1, NIFK, TEX261, IRF9, PORCN, AGMO, IKZF2, APOD, POU2F3, IFNL1, DEFB103A, NAPA, CACUL1, TMEM154, NEBL, BCL2A1, PAPOLA, MED8, SHMT2, EGLN1, RIOX2, S100A14, FUT2, CX3CL1, FBXO9, DEFB4B, PDGFRL, SOCS1, MXD1, ITM2C, GRPEL1, NOL11, HOMER3, RHEB, PRKDC, MCM8, FAM25A, KIAA1143, ZDHHC20, CLCF1, CLEC7A, PLOD2, TAGLN3, ITGA5, RANBP2, JUN, CEBPZOS, SLC25A36, DEGS1, TIMP1, E2F7, FGFBP1, GPATCH4, S100A16, ANKRD52, DUSP14, STAT2, GNL2, EIF2B3, OSTM1, BNIP3, CXADR, ASAP3, DEK, TBX3, CAPG, MMP1, NDC1, PMM2, NRIP3, PRSS12, FGF5, PPP2R2B, LIN7C, EOLA2, NR2F2, SLC44A4, TSPAN31, AQP3, ABCE1, GADD45A, PRNP, MYO10, MTMR11, MANEA, TRAM1, LRP10, PTGR2, PIAS2, SEC63, UTP4, CCN1, DEFB1, C1R, MARCKSL1, EID1, STEAP4, MRPL18, MMP28, SLC35F5, BMERB1, SDCBP2, LMAN2, EDEM3, MIMS1, ZNF260, PLPP3, SP8, IFI35, CXCL5, SMARCB1, BMP4, AZIN2, GHITM, TMEM41A, PGLYRP4, HDAC6, P3H2, RFX5, PCDH17, SUPT3H, FAP, ADAMTS1, ENTPD6, TBC1D7, UPK1B, MRPL3, PCYOX1, ZNF121, CORO6, SLC41A2
Column: Table1.xlsx-Table_E5_miR-155_poly-IC-SYMBOL

Genes (200): SULT2B1, COL5A1, ATP7A, PIM1, SERPINE1, GCNT2, ADORA2B, ZNF292, HS3ST1, CAVIN1, P4HA1, GCK, CCN2, SCARB1, AKAP12, TGFB3, PFKL, MIF, ZFP36, EXT1, SELENBP1, DDIT3, LOX, ANGPTL4, HACL2, NEDD4L, ALDOA, F3, DUSP1, VEGFA, TPST2, PPP1R15A, KLF7, IL6, NFIL3, HDLBP, ALDOC, GLRX, PKP1, PCK1, SLC2A1, NAGK, EFNA3, CCNG2, IGFBP3, CAVIN3, PLAUR, TPI1, ACKR3, PAM, CDKN1C, MT2A, GAPDH, NOCT, ALDOB, EGFR, ATF3, CAV1, ENO3, MAP3K1, RBPJ, LDHC, B4GALNT2, KLF6, EDN2, CSRP2, CCN1, STC1, TIPARP, PKLR, LXN, EFNA1, KDELR3, CA12, SDC4, HSPA5, HOXB9, BHLHE40, HEXA, LARGE1, NDST1, DTNA, FOS, BTG1, FOSL2, GPC3, GALK1, RORA, BGN, PLIN2, FOXO3, BNIP3L, PFKFB3, GPC1, PLAC8, CDKN1A, PPARGC1A, PFKP, ENO2, KDM3A, ERO1A, VHL, SLC25A1, CHST3, PGM2, DDIT4, GPI, SAP30, HMOX1, TMEM45A, ADM, MAFF, GAA, DPYSL4, P4HA2, XPNPEP1, ANXA2, MXI1, SLC2A3, RRAGD, FAM162A, PDK3, AMPD3, TES, CASP6, BRS3, NR3C1, PGAM2, LALBA, STBD1, TNFAIP3, PHKG1, IER3, PDGFB, CP, HK2, ENO1, TPD52, TKTL1, CDKN1B, GYS1, SDC3, SLC2A5, NCAN, VLDLR, UGP2, GPC4, PPP1R3C, NDST2, IGFBP1, CXCR4, MYH9, CHST2, GRHPR, TGFBI, HAS1, AK4, DCN, HK1, SLC6A6, KIF5A, JMJD6, PYGM, LDHA, CITED2, MT1E, IDS, ANKZF1, SDC2, ISG20, PRDX5, TPBG, WSB1, ETS1, GAPDHS, TGM2, CCN5, BCL2, BCAN, PDK1, FBP1, GBE1, ERRFI1, KLHL24, STC2, JUN, SIAH2, PNRC1, PPFIA4, NDRG1, S100A4, PGM1, PRKCA, SRPX, PGF, B3GALT6, SLC37A4, INHA, PGK1, IRS2
Column: Table1.xlsx-Table_E6_Hypoxia_genes_all_200-Source_Id; Table1.xlsx-Table_E6_Hypoxia_genes_all_200-Gene_Symbol

Genes (50): HMOX1, EFNA1, ANXA2, KDELR3, SIAH2, TPBG, SERPINE1, NDRG1, CSRP2, AKAP12, KLF6, VEGFA, TGFBI, ZFP36, TPST2, SDC3, HSPA5, IER3, GPC3, BCL2, ANGPTL4, PGF, ALDOC, TES, NAGK, PDGFB, P4HA1, AMPD3, ATF3, HK1, DDIT3, JUN, DDIT4, PGM1, P4HA2, PPP1R15A, ENO2, CHST3, STC2, IL6, NR3C1, JMJD6, PKP1, RBPJ, MT2A, PDK1, MIF, MYH9, MAFF, ETS1
Column: Table1.xlsx-Table_E7_Hypoxia_genes_in_AEC-Source_Id; Table1.xlsx-Table_E7_Hypoxia_genes_in_AEC-Gene_Symbol

Paper: PMC12134073
